Paper: PMC10684933
Source: Rummagene, which extracts columns of genes from supplementary tables. Genes are given as human symbols even where the study used another organism, and not in the table's order.

Column: Table_2.docx-0-Id
Caption: Click here for additional data file
Genes (11): ABI2, ACTR2, ACTR3, BRK1, CYFIP1, NCKAP1, RAC1, RPN1, SLC3A2, SLC7A11, WASF2

Column: Table_4.docx-0-Gene
Caption: Click here for additional data file
Genes (12): EVL, GFRA1, KIF21A, LTF, MMP1, PCP2, PIGR, SCUBE2, SHCBP1, TCN1, TMEM45A, TXNRD1

Column: Table_3.docx-0-gene
Caption: Click here for additional data file
Genes (110): ACKR1, AMD1, ANLN, APOD, ARHGAP11A, ASPM, ATAD2, ATP13A3, BIRC5, BUB1, BUB1B, C7, CAPN8, CCL19, CCL21, CCNA2, CCNB2, CCNE2, CD109, CD79A, CDC45, CDC6, CDC7, CDCA8, CDK1, CENPA, CENPE, CENPF, CEP55, CHAD, CKAP2L, CNOT1, CXCL14, DDIAS, DEPDC1, DEPDC1B, DIAPH3, DLGAP5, E2F8, ECT2, EGR1, EVL, EXO1, F2RL2, FOSB, FOXM1, GAS2L3, GFRA1, HLTF, HMMR, IBSP, ITM2A, KIF11, KIF14, KIF15, KIF18B, KIF20A, KIF21A, KIF23, KIF2C, KIF4A, KLF2, LRG1, LTF, MAD2L1, MAP2, MCM10, MCM2, MELK, MFAP4, MKI67, MMP1, NCAPG, NDC80, NEK2, NGFR, NUF2, ORC1, PALM, PBK, PCP2, PHYHD1, PIGR, PIR, PLK1, PPAT, PRAME, PRKDC, RACGAP1, RAMP3, RRM2, SACK1D, SCUBE2, SHCBP1, SLC7A11, SLC7A5, SMC4, STIL, TCN1, TFF1, TFRC, TMEM45A, TNN, TOP2A, TPX2, TRIP13, TTK, TXNRD1, WNK4, ZNF367
